Paper: PMC4445043
Source: Rummagene, which extracts columns of genes from supplementary tables. Genes are given as human symbols even where the study used another organism, and not in the table's order.

Column: srep10645-s1.pdf-1-Node2
Caption: Supplementary Information
Genes (24): ATM AUH BRCA1 BTRC CCAR1 CDH1 CDKN1A DNAJC19 EP300 ESR1 JAK2 KAT2B LATS2 LCLAT1 MDM2 OPA3 POU1F1 PRLR RCHY1 SIRT1 SP1 TMEM214 USP7 YWHAE

Column: srep10645-s1.pdf-2-STAT3
Caption: Supplementary Information
Genes (24): ATP6AP2 BRD2 CALCA CHAF1A COIL DDX20 DKC1 FTSJ1 GHR HNRNPA2B1 KPNB1 NCBP2 NONO PPP6C PTPN11 RBMX RBMX2 RPL10 SNRPC TERT TGS1 TRNAU1AP UXT VBP1
